Paper: PMC11909759
Source: Rummagene, which extracts columns of genes from supplementary tables. Genes are given as human symbols even where the study used another organism, and not in the table's order.

Column: mmc1.pdf-5-Ensembl_ID; mmc1.pdf-5-Gene
Genes (10): ARHGAP22, ADGRE2, PDYN, CCDC177, KCNH7, IRF8, MRM1, CTDSPL2, STEAP4, COL19A1

Column: mmc1.pdf-7-Unnamed_0
Genes (8): VMP1, CH25H, NOS3, FCGR2A, ENPEP, ENTREP1, HACL1, GK

Column: mmc1.pdf-8-Gene
Genes (16): CCDC177, CCNH, NECAB3, SEMA5B, KRI1, ENOX1, SESTD1, ARL4D, GOLT1B, CA4, FRAT1, FBXW2, PCYOX1, NUP133, TPP2, SFPQ
